Paper: PMC7659473
Source: Rummagene, which extracts columns of genes from supplementary tables. Genes are given as human symbols even where the study used another organism, and not in the table's order.

Column: JVR-10-45.nxml--Growth_factors
Caption: discovered various anti-TGF-β1, -PDGF, -HGF and -FGF-2 activities depending on the tick species (see **Table 1**)  Anti-growth factor activities in salivary gland extracts of different tick species (modified according to Hajnická et al, 2011; Slovák et al, 2014)FTGF-β1FGF-2PDGFHGFEGFVEGFGM-CSFKGF
Genes (5): VEGFA, FGF2, EGF, HGF, FGF7
